Paper: PMC11840346
Source: Rummagene, which extracts columns of genes from supplementary tables. Genes are given as human symbols even where the study used another organism, and not in the table's order.

Column: DataSheet1.docx-0-Cell_target
Genes (12): CD4, CD40LG, CD8A, CTLA4, FOXP3, IL17A, IL26, IL7R, SELPLG, TIGIT, TNFRSF4, TNFRSF9
